Paper: PMC12676525
Gene lists read by software from the paper's tables and supplementary files (Rummagene). Names were converted to human gene symbols, whatever the organism studied; row order is not kept.

Column: mmr-33-01-13761.nxml-Table_I-Unnamed_5
Genes (18): ZEB2, VIM, TGFBR2, TWIST1, KRAS, CAV1, MAP3K8, CDK6, EIF5A2, PTEN, TGFB2, LHPP, AIFM1, SNAI2, ABL2, GNA13, HMGA1, HMMR

Column: mmr-33-01-13761.nxml-Table_III-Unnamed_6
Genes (7): CDH2, TIMP3, MMP14, TRPM3, FBXW7, VEGFC, ALPK2
